Paper: PMC6460475
Source: Rummagene, which extracts columns of genes from supplementary tables. Genes are given as human symbols even where the study used another organism, and not in the table's order.

Column: v1.xml-Table_1-Protein
Genes (6): CYBRD1, FLVCR1, HAMP, HEPH, LTF, SLC40A1
